Gene lists read by software from the paper's tables and supplementary files (Rummagene). Names were converted to human gene symbols, whatever the organism studied; row order is not kept.

Genes (632): AARS2, ABHD1, ABL1, ACKR3, ACOXL, ACTC1, ADAM22, ADAMTS15, ADAMTS19, ADARB1, ADCY9, ADGRV1, ADHFE1, ADPRH, AFF3, AGRN, AIF1L, AK7, AK8, AKAP7, ALDH1A2, ALDH1L1, ALDH9A1, ALMS1, ALOX15B, AMIGO3, AMN, ANGEL1, ANGPTL2, ANKDD1A, ANKEF1, ANKK1, ANKRD27, ANKRD34A, ANKS1B, ANXA2R, AP2A2, APBB1, APBB2, AQP4, ARC, ARFIP1, ARHGAP24, ARID1B, ARID3C, ARL3, ARL9, ARMH3, ARNT, ARSA, ARSB, ASCL1, ASIP, ASPH, ATAD1, ATOH1, ATP5F1A, ATP5MC2, ATP8B2, B3GALNT1, B3GALT4, B4GALNT3, BAALC, BAIAP2, BATF3, BCAN, BCAR3, BCAS1, BCL11A, BID, C17orf67, C1QTNF1, C1orf56, C9orf50, CA12, CABCOCO1, CABIN1, CABLES1, CACHD1, CACNA1E, CACNB1, CADM1, CAMK1G, CAMK2D, CAMK2N1, CAPZA2, CARD10, CBFA2T3, CBR3, CC2D2A, CCBE1, CCDC32, CCDC68, CCDC69, CCKBR, CCN1, CCNO, CCT8, CD200, CD247, CD8A, CDC42EP5, CDCP2, CDIP1, CDK19, CDKN2A, CELSR3, CEP68, CERS4, CFAP58, CFAP73, CFAP92, CHLSN, CHN1, CHRM1, CHRNA7, CHST8, CIMAP1B, CLCC1, CLCN1, CLDN23, CLN6, CLSTN2, CNIH3, CNKSR3, CNNM2, CNNM4, CNR1, CNTN3, COL11A2, COL22A1, COL26A1, COL5A1, CORO6, CPD, CPEB4, CPNE2, CR2, CRACR2A, CRBN, CRCT1, CREB5, CRIM1, CSPG4, CSTB, CTDSP2, CYB5R3, CYBRD1, CYP11A1, DAZAP2, DBN1, DBNDD2, DCAF15, DCC, DCDC1, DCHS2, DDAH1, DDIT4, DERA, DGKH, DHDH, DIPK2A, DIRAS2, DISP2, DIXDC1, DLX3, DMTN, DNAJC4, DNAJC6, DOCK10, DPY19L1, DTHD1, DTNA, DUOX1, DYSF, E2F5, EBPL, ECE1, EFNB2, EFR3B, EFS, EHD3, EIF2AK4, EIF4G3, ELL, ELMO1, ELOVL7, EMP2, ENDOD1, ENTREP1, EOGT, EPS15L1, EPS8L2, ERGIC1, ESRRG, ETNK2, EVA1A, EVA1B, EVC, EXOC3L4, EXT1, EXT2, F12, FAH, FAM117B, FAM167B, FAM171B, FAM221A, FAS, FBN1, FEV, FGD6, FGF1, FGF12, FGF20, FGFR2, FGGY, FGR, FHOD3, FKBP11, FKBP4, FLOT1, FMN1, FMNL3, FNIP1, FNIP2, FOXA1, FOXL2, FOXP1, FRA10AC1, FRAS1, FTCD, G0S2, GALNT14, GALNT16, GALNT6, GAN, GATA3, GATB, GBX1, GHR, GIPR, GLB1L3, GLDC, GLI3, GNA12, GOT2, GPAT4, GPD1, GPD1L, GPER1, GPM6A, GPR88, GPT2, GRAP2, GRHL3, GRIK4, GRIN3A, GRK3, GRM2, GUCY1B1, HACD1, HADH, HAPLN3, HAUS5, HCN1, HDAC2, HEBP1, HIC1, HMOX2, HMSD, HMX3, HNF1B, HPGD, HSD11B2, HTATIP2, HTRA1, ID1, IFI30, IFT74, IGFBP3, IL11RA, IL17RC, IL20RA, IMP4, IMPDH1, INS-IGF2, INSC, INTS3, IQCJ-SCHIP1, IQSEC1, ISM1, ITGA10, ITPR1, ITPRIPL1, JDP2, JPH2, KALRN, KANK4, KCNH1, KCNIP1, KCNIP2, KCNIP4, KCNJ11, KCNK13, KCNMB2, KCTD13, KDM2A, KIAA0586, KIF18B, KIF3C, KIRREL3, KITLG, KIZ, KLF13, KLHL3, KLRG2, KSR2, L3MBTL3, LACTB, LAYN, LDB1, LEMD3, LIPA, LRFN2, LRP1B, LRP5, LRRC24, LRRC8C, LSM14A, LY6G5C, LYRM4, MAFB, MAGI1, MAGI2, MAML3, MAN2B2, MANBAL, MAP2K6, MAP3K5, MAP3K6, MAP3K8, MAPT, MATN2, MATN4, MCAM, MCF2L2, MCIDAS, MED1, MELTF, MFSD6L, MINDY1, MISO1, MLF2, MNT, MOGAT1, MOSMO, MPP2, MPPED2, MRTFA, MRTFB, MT1M, MTARC2, MYBL1, NANS, NAV2, NCEH1, NCOR2, NCS1, NDST3, NEDD4, NEIL1, NEK3, NEK9, NETO1, NEUROG2, NEUROG3, NF1, NFATC2, NFE2, NFIA, NHLRC4, NHSL1, NIBAN1, NKX6-1, NLGN1, NME6, NMT2, NOD1, NOL4, NPL, NRG1, NRXN1, NSUN7, NTN4, NTRK1, NTRK3, NUP188, NXN, NYNRIN, OGFOD3, OLFML2B, PACSIN1, PACSIN2, PAK1, PAK6, PAM, PAOX, PCDH10, PCDHGA4, PCK2, PCSK6, PDCD1LG2, PDE4B, PDX1, PDZRN3, PFKP, PGS1, PHF10, PIK3CD, PIK3R1, PLA2G7, PLA2R1, PLCB2, PLEKHG1, PLIN4, PLK1, PODXL, PODXL2, POLR1C, PPIA, PPP2R2A, PPP2R5D, PPP6R2, PRDM15, PRDM5, PRDX6, PRICKLE2, PRIMA1, PRKCB, PRKCH, PRND, PRR16, PRSS12, PRSS3, PSPH, PTCH1, PTEN, PTGS1, PTN, PTPRB, PTPRN, PTPRS, PTPRU, PYCR2, RAB19, RAB21, RAB27A, RAB31, RAB38, RAB43, RAMP1, RAPGEF2, RAPGEFL1, RASL10A, RASSF1, RASSF10, RAX, RBFOX3, RCC2, RESP18, RFTN1, RFX4, RGL1, RGR, RHBDL2, RHBG, RHEB, RIMKLB, RIOX2, RIPOR2, RMDN2, RNF125, RNF152, RNF220, RNPEP, RPS6KA2, RRS1, RSPO2, RWDD1, RWDD3, SALL3, SAV1, SBF2, SCG3, SCG5, SCRT2, SDC1, SEMA6D, SEMA7A, SETD3, SF1, SFT2D2, SGK1, SGSM1, SH2D2A, SH2D4A, SH3BP1, SH3RF1, SIX5, SLC12A8, SLC16A14, SLC22A16, SLC24A1, SLC26A11, SLC2A11, SLC38A10, SLC38A2, SLC38A9, SLC40A1, SLC46A1, SLC49A3, SLC4A4, SLC6A11, SLC6A2, SLC8A3, SLC9A9, SLCO5A1, SMIM43, SNCB, SNRPA1, SNX18, SNX2, SOBP, SOWAHA, SOWAHB, SOX5, SPEG, SPIRE1, SRSF6, SRSF9, ST3GAL2, ST3GAL5, ST6GAL2, STAT5A, STK32B, STK33, STK39, SUPT3H, SYNGAP1, SYNM, SYNPO, SYNPO2, TAFA3, TAGLN3, TANC2, TBC1D1, TBC1D24, TBC1D9, TCEA3, TCF4, TEAD1, TENM2, TENM4, TFDP1, TGFBR3, THBD, THBS2, THRB, THSD7A, TIMP2, TKFC, TLE3, TLL2, TLR10, TMED7-TICAM2, TMEM121, TMEM131, TMEM14A, TMEM181, TMEM205, TMEM220, TMEM229B, TMEM278, TMEM9B, TNFAIP2, TP73, TPD52, TPI1, TRAF5, TRIM26, TRIM31, TRIM37, TSHZ2, TSNARE1, TSPYL5, TTBK1, TTC22, TTC29, TUBA4B, UBA5, UBASH3B, UBQLN4, UNC80, UPK3A, USP2, USP22, USP37, VAMP4, VAX2, VEPH1, VGF, VGLL4, WDR35, WDSUB1, WIF1, WNT10B, WWP2, XPNPEP3, ZBTB7B, ZC3H12C, ZC3H3, ZDHHC20, ZFP64, ZFP69B, ZFPM1, ZFTRAF1, ZHX2, ZNF575, ZNF583, ZNF787, ZNRF2
Column: 41467_2017_1078_MOESM6_ESM.xlsx-Sheet1-Unnamed_14
Caption: were consistently ≥ 20% hypermethylated in the dCas9 3A3L vs. dCas9 3A3L∆ transfected cells (0.**1**)  Supplementary Data 1

Genes (1568): AARS1, AASS, ABAT, ABCA1, ABCA3, ABCC10, ABCC3, ABCC5, ABCD1, ABHD17C, ABL2, ABTB2, ACP2, ACP5, ACSS2, ACTG2, ACVR2A, ADAM12, ADAM19, ADAM23, ADAMTS1, ADAMTS14, ADAMTS15, ADGRB1, ADGRL3, ADM, ADM2, ADPRH, ADRA1B, ADRA2C, AFAP1, AFG3L2, AIFM3, AIP, AK4, AKAP12, AKIRIN1, AKNAD1, AKR1B10, AKR1C1, AKT1, ALDH1A3, ALDH3A2, ALDH3B2, ALKBH2, ALYREF, AMIGO2, AMOT, AMZ1, ANGPTL4, ANKRD1, ANKRD13A, ANKRD13B, ANKS6, ANO7, ANP32B, ANP32E, ANXA9, AOX1, AP4B1, AP4M1, AP5Z1, APBA1, APBA2, APBB1, APC2, APMAP, APOD, APOL1, APOL2, APP, AQP3, ARG2, ARHGAP11A, ARHGAP22, ARHGAP26, ARHGAP27, ARHGAP40, ARHGEF16, ARHGEF2, ARHGEF39, ARL2, ARL6IP5, ARLN, ARMC7, ARMCX2, ARMH4, ARRB2, ARRDC1, ARRDC4, ARSD, ARTN, ASB13, ASF1B, ASPHD1, ASPHD2, ASPM, ASPNAT, ASTE1, ASTN1, ATAD2, ATF4, ATG16L2, ATP2C1, ATP6V0A1, ATP6V0A4, ATP6V0D1, ATP6V0E1, ATP8B2, ATP9A, ATRIP, ATRN, AURKA, AURKB, B3GNT4, B3GNT7, B4GALNT2, BAIAP3, BAMBI, BARD1, BASP1, BCAN, BDH1, BEST1, BHLHE41, BIRC5, BLCAP, BLM, BLMH, BLVRB, BNIP3, BNIP3L, BORCS7, BPNT1, BRCA1, BRCA2, BRD9, BRINP1, BST2, BTBD19, BTG3, BUB1, BUB1B, BUD13, C12orf60, C1QL1, C21orf58, C2CD4C, C2orf72, C3, C3orf52, C4orf51, C5, C9, CACNA2D1, CACYBP, CADM3, CALD1, CAMK2B, CAMK2N1, CAPN8, CAPS, CARD11, CARD9, CARMIL2, CAV1, CAVIN1, CBFA2T3, CBX2, CBX5, CCDC120, CCDC152, CCDC184, CCDC188, CCDC28B, CCDC3, CCDC61, CCDC80, CCDC85B, CCDC9B, CCHCR1, CCL28, CCN1, CCN2, CCN3, CCN6, CCNA1, CCNB1, CCNB2, CCND1, CCNF, CCNJL, CCNK, CD151, CD163L1, CD59, CD74, CDC20, CDC25A, CDC25B, CDC25C, CDC45, CDC6, CDC7, CDCA2, CDCA5, CDCA8, CDH16, CDH2, CDH23, CDH24, CDH4, CDK1, CDK18, CDK4, CDK6, CDKN2C, CDKN3, CDR2L, CDT1, CEACAM6, CEBPA, CEBPB, CEBPG, CELF2, CEMIP2, CENPE, CENPF, CENPH, CENPM, CENPO, CENPT, CENPW, CENPX, CEP152, CEP55, CEP57, CEP78, CEP85, CFI, CFLAR, CHAF1A, CHAT, CHCHD4, CHKB, CHLSN, CHPF2, CHST3, CHST6, CHURC1-FNTB, CIAO2B, CIDEB, CISH, CIT, CITED2, CKS1B, CKS2, CLASP1, CLBA1, CLCA4, CLCN7, CLDN1, CLDN3, CLIC4, CLIP1, CLIP3, CLIP4, CLN5, CLN8, CLSPN, CLU, CLUL1, CMKLR2, CMSS1, CMTM3, CMTM4, CMYA5, CNN1, CNOT9, CNPY2, COASY, COL18A1, COL22A1, COL27A1, COL5A1, COL5A2, COL6A1, COL6A2, COL6A3, COMP, COPZ2, COQ2, COX7A1, CPA4, CPPED1, CRB2, CRB3, CREB1, CROT, CRTAP, CRYBG2, CSF1R, CSF3, CSNK1G1, CSRP1, CST6, CTSB, CTSC, CTSD, CTSZ, CTU2, CUTC, CXADR, CXCL8, CYC1, CYGB, CYP1B1, CYP24A1, CYP27B1, CYTH3, DAB2IP, DACT1, DAGLA, DALRD3, DAPK1, DAPK3, DAPP1, DBN1, DBNDD1, DBNL, DCXR, DDA1, DDB2, DDIT4, DDX39A, DDX46, DDX60L, DEF6, DEK, DEPDC1, DEPDC1B, DHRS13, DHRS3, DHTKD1, DIAPH3, DKK1, DKK3, DLEC1, DLG4, DLGAP5, DMPK, DNAH11, DNAJB2, DNAJB6, DNAJC1, DNAJC9, DNALI1, DNASE1, DNMT1, DNMT3B, DNPEP, DOK7, DPYSL4, DRAM1, DRC11, DSCC1, DSG1, DSN1, DTL, DTX4, DTYMK, DUSP10, DUSP3, DUSP5, DUSP7, DUSP8, DVL2, DYNC1H1, DYNC1I1, DYRK1B, DYSF, E2F1, E2F2, ECHDC3, ECSIT, EDEM2, EDIL3, EDN1, EDN2, EFHD1, EFHD2, EFNA4, EFNB1, EFS, EGF, EGFL6, EGLN3, EGR1, EGR2, EHBP1L1, EHD1, EHD3, EHF, EIF4A2, EIF4E3, EIF4EBP1, ELF3, ELFN1, ELK1, ELL2, EME1, EML3, EMP2, ENC1, ENDOD1, ENG, ENKD1, ENPP5, EOGT, EPB41L1, EPHA4, EPHB2, EPHB6, EPHX4, EPN3, ERI2, ESCO2, ESPL1, ETV4, EVA1A, EVI5, EXO1, EXOSC2, EXOSC8, EXOSC9, EXTL1, EZH2, F12, F3, FADS1, FAF1, FAM111B, FAM120C, FAM174B, FAM217B, FAM219A, FAM227A, FAM228B, FAM3C, FAM47E, FANCD2, FANCE, FANCG, FANCI, FAT1, FBL, FBLIM1, FBN1, FBXO10, FBXO2, FBXO32, FBXO41, FBXO5, FEN1, FGF11, FGFBP1, FGFBP2, FGFR3, FGFR4, FHL2, FHOD3, FKBP5, FLNB, FN1, FNDC3B, FOLR3, FOXA2, FOXL2, FOXRED2, FRAS1, FRMD3, FRMD8, FSCN1, FSCN2, FST, FUS, FXYD5, FXYD6-FXYD2, FYB1, FZD2, G6PD, GABARAPL1, GAL, GALE, GALK1, GARIN5A, GATA3, GATD1, GBA1, GBE1, GBP1, GBP2, GBP3, GCAT, GDPD5, GINS1, GINS4, GK, GLI1, GLUD1, GLUD2, GLUL, GMIP, GMNN, GMPS, GNB3, GNGT1, GNPTAB, GNPTG, GNS, GOLGA8A, GPAA1, GPC4, GPNMB, GPR137B, GPR141, GPR155, GPRC5A, GPX1, GRK2, GRTP1, GSDMB, GSDMD, GSDME, GSE1, GSTK1, GTPBP3, GTSE1, GULP1, GUSB, GYS1, H1-10, H1-2, H2AC6, H2AX, H2AZ1, H2AZ2, H2BC12, H2BC21, H2BC4, H2BC5, H3C4, H4C3, H4C8, HAS3, HAUS5, HAUS8, HBEGF, HCFC1R1, HCN2, HDAC9, HDGF, HDGFL3, HECW1, HELLS, HEPH, HERC6, HIP1, HIRIP3, HJURP, HM13, HMG20B, HMGA1, HMGB1, HMGB2, HMGCS1, HMGN2, HMMR, HMOX1, HNRNPC, HNRNPD, HNRNPDL, HPDL, HPS1, HPS5, HPSE, HROB, HS3ST3A1, HSPA1L, HSPB8, HSPD1, HTATIP2, HYAL1, HYDIN, IAH1, ICAM1, ID1, IDH2, IDS, IER2, IER5L, IFI44, IFI44L, IFI6, IFITM10, IFRD2, IGF2R, IGFBP2, IGFBP5, IGFBP7, IGFL2, IGSF9, IGSF9B, IKBIP, IL17RA, IL1RN, IL22RA1, IL32, IL34, IL36RN, IL4I1, ILF3, IMPA2, IMPDH2, INA, INCENP, INO80C, INPPL1, INSIG1, IQCE, IQCK, IQGAP3, IRF2BPL, IRF3, IRGQ, IRX2, ISG15, ISG20L2, ISM2, ISOC1, ITFG2, ITGAE, ITGAV, ITGB3, ITGB4, ITGB6, ITGBL1, ITM2C, ITPK1, ITPKA, ITPRIPL2, IVL, JADE1, JADE2, JAG2, JMJD7-PLA2G4B, JUNB, KANK4, KAT8, KCNB2, KCNC3, KCND3, KCNIP3, KCNK7, KCNMA1, KCTD11, KDM4A, KDM4B, KHK, KIAA1549L, KIF11, KIF12, KIF14, KIF15, KIF18A, KIF18B, KIF1C, KIF20A, KIF20B, KIF21B, KIF22, KIF26A, KIF26B, KIF2C, KIF3C, KIF4B, KIFC1, KLC1, KLC4, KLF10, KLF5, KLF6, KLHL35, KLK1, KLK14, KLK5, KLK7, KNL1, KNSTRN, KNTC1, KREMEN2, KRT10, KRT13, KRT19, KRT7, KRT8, KRTAP2-3, KRTCAP3, KYAT1, L1CAM, LAGE3, LAMA3, LAMB3, LAMC2, LAMP1, LAMP2, LARGE2, LBH, LCAT, LCE1F, LCN2, LDHB, LDLRAD2, LDOC1, LEP, LEPR, LFNG, LGALS3BP, LGALS9, LHFPL6, LIG1, LIG3, LIMCH1, LIMK2, LIMS2, LIPA, LIPE, LIPG, LMNA, LMNB1, LMNB2, LOXL2, LOXL4, LPAR5, LPCAT2, LPIN3, LPXN, LRATD2, LRP8, LRRC20, LRRC45, LRRFIP1, LRRN2, LSM6, LSR, LTB4R2, LTBP2, LTBP3, LY6D, LYAR, LYPD5, LYPLA2, MAD2L1, MAD2L2, MAGI1, MAL2, MAMDC2, MAN2B2, MAOB, MAP1B, MAP1LC3B, MAP2, MAP3K20, MAP3K21, MAP3K9, MAP4K5, MAPK8IP1, MAPKAPK3, MARCHF4, MARCKSL1, MARVELD1, MATCAP2, MATN2, MAZ, MBOAT1, MBOAT7, MCAM, MCM10, MCM3, MCM4, MCM5, MCM6, MCM7, MCM8, MCMBP, MCOLN1, MCUB, MDM4, MED30, MEGF6, MEGF9, MELK, MELTF, METTL17, MFSD12, MFSD2A, MGAM, MGAT4B, MIEF2, MIMS2, MINDY1, MIS18A, MISP, MITF, MKI67, MLLT1, MME, MMP2, MMP7, MMRN2, MMS22L, MNX1, MOAP1, MOCOS, MORC3, MOXD1, MRAS, MRPL11, MRPL23, MRPL37, MRPL51, MRPL9, MRPS26, MRPS27, MRPS34, MRTFA, MSH2, MSH5, MSH6, MSRB3, MTAP, MTG1, MTHFD1, MTHFR, MTMR3, MTMR4, MTREX, MUC16, MUC20, MUC3A, MUTYH, MX2, MXD3, MXD4, MXRA5, MXRA7, MYADM, MYBL2, MYD88, MYH14, MYH9, MYL7, MYO7A, MYORG, MYPN, N4BP2L1, NAB2, NACA, NACC2, NADSYN1, NAP1L3, NASP, NCAPD3, NCAPG, NCAPG2, NCAPH, NCAPH2, NCKAP5, NCKAP5L, NCS1, NDC80, NDN, NDRG2, NDRG4, NDST1, NDUFA2, NDUFAF6, NECAP1, NECAP2, NEDD4L, NEIL3, NEK2, NEK7, NES, NEURL1B, NFASC, NFE2L1, NGFR, NHERF1, NHSL2, NID1, NID2, NOCT, NOP53, NOXO1, NPAS2, NPHP4, NPLOC4, NPM3, NPR2, NPTXR, NR4A1, NRARP, NRCAM, NRG1, NRGN, NRL, NRM, NRP2, NSD2, NSMCE4A, NT5C2, NT5DC3, NT5DC4, NT5M, NTHL1, NTN4, NUAK2, NUCKS1, NUDT1, NUDT21, NUDT8, NUF2, NUP155, NUP160, NUP210, NUP85, NUSAP1, NWD1, NYAP1, OLAH, OLFM1, OR10V1, ORC1, ORC6, OSR1, OSTM1, OTUB1, OVOL1, OVOL2, OXCT1, OXNAD1, P4HA2, PACSIN3, PAFAH2, PAICS, PALM2AKAP2, PAM, PAMR1, PAPPA, PAQR5, PAQR8, PARP1, PARP10, PARP9, PARVA, PASK, PAXX, PBLD, PBXIP1, PCDH7, PCDHA1, PCDHB2, PCIF1, PCNA, PCSK1N, PCSK9, PCYOX1, PCYT2, PDCD2L, PDGFB, PDGFD, PDIA4, PDLIM1, PDLIM7, PDP2, PDZD11, PEMT, PER1, PER3, PFAS, PGBD5, PGM2L1, PHACTR3, PHB2, PHF19, PHGDH, PHLDB1, PI3, PI4K2A, PIF1, PIGG, PIGR, PIGZ, PIK3CD, PIK3R3, PIK3R5, PIM1, PIMREG, PIN4, PIP4K2C, PIP5K1C, PIR, PISD, PITPNM3, PITX1, PKIG, PKM, PKMYT1, PKN3, PLA2G15, PLA2G4F, PLAT, PLCXD1, PLCXD2, PLEKHB1, PLEKHG1, PLEKHG4, PLIN2, PLIN3, PLK1, PLK4, PLOD1, PLPP3, PLXDC2, PLXNA3, PLXNB3, PLXND1, PMEL, PMEPA1, PMP22, PNKD, PNMA8A, POC1A, PODXL, POLA2, POLD1, POLD2, POLD3, POLE, POLQ, POLR1C, POLR1E, POLR2B, POLR2F, PON2, PPARD, PPARGC1B, PPFIA4, PPL, PPP1R10, PPP1R3B, PPP2R3B, PPP2R5A, PPP2R5B, PRC1, PRG2, PRMT1, PRMT8, PRODH, PROS1, PRPF40A, PRPF40B, PRPS2, PRPSAP1, PRR11, PRR4, PRR5L, PRRT2, PRRT4, PRSS12, PRSS21, PRSS22, PRSS23, PRUNE2, PRX, PRXL2A, PRXL2B, PSAP, PSAT1, PSEN1, PSENEN, PSMB8, PSMG3, PSORS1C1, PSRC1, PTGER2, PTGES, PTGS1, PTMA, PTN, PTPN18, PTPRH, PTPRJ, PTPRK, PTPRS, PTRHD1, PTTG1, PTTG1IP, PVR, PXDC1, PXDN, PYCR1, QRFPR, QRICH2, QSOX1, RAB27B, RAB34, RAB5B, RAB8B, RACGAP1, RAD1, RAD21L1, RAD23A, RAD51, RAD51AP1, RAD54L, RAI14, RAP1GAP2, RAPGEFL1, RARG, RARRES1, RASD2, RASSF1, RASSF4, RASSF6, RBBP4, RBL1, RBMX, RCBTB1, RCC1, RECQL4, REPS2, RETREG1, RFC2, RFC3, RFC5, RFXANK, RHNO1, RHOA, RHOB, RHOJ, RIGI, RIPOR1, RMI2, RNASEH2A, RNASEK, RND3, RNF138, RNF152, RNF168, RNF183, RNF26, RNF43, ROR1, RP2, RPA3, RPIA, RPL22, RPL28, RPL31, RPL39L, RPL7, RPS29, RPUSD1, RRAD, RRBP1, RRM1, RRM2, RRP7A, RSAD2, RTEL1, RTL8B, RTL8C, RTN4, RUBCNL, RUMY2, RUNX1, S100A14, S100A4, S100B, SAC3D1, SACK1D, SAMD1, SAMD4A, SAMD9, SAMD9L, SAPCD2, SARM1, SBSN, SBSPON, SCARA3, SCCPDH, SCD5, SCGB3A2, SCML1, SCN2A, SCN4B, SDC3, SDC4, SDF2, SDHB, SDR16C5, SECTM1, SELPLG, SEMA3C, SEMA3E, SEMA6B, SERINC1, SERINC4, SERPINA5, SERPINB1, SERPINB11, SERPINB4, SERPINE2, SERPING1, SET, SFXN2, SFXN5, SGK1, SGO1, SGO2, SH3RF3, SH3TC2, SHANK2, SHCBP1, SHF, SHFL, SHISA9, SHMT1, SHMT2, SIAH2, SIRPA, SKA1, SKA3, SKP2, SLBP, SLC12A7, SLC16A2, SLC16A3, SLC16A4, SLC17A5, SLC1A1, SLC1A4, SLC22A4, SLC24A5, SLC25A11, SLC25A19, SLC25A40, SLC26A11, SLC26A2, SLC27A4, SLC27A6, SLC29A3, SLC29A4, SLC2A11, SLC2A4RG, SLC2A6, SLC2A9, SLC30A1, SLC31A2, SLC35A2, SLC35C1, SLC35F3, SLC35F6, SLC36A1, SLC38A7, SLC39A10, SLC43A2, SLC51A, SLC68A1, SLC6A17, SLC6A6, SLC7A8, SLC9A7, SLCO2A1, SLCO4A1, SMARCB1, SMARCD2, SMC2, SMC6, SMG7, SMIM24, SMIM35, SMPDL3B, SNAPC2, SNAPC3, SNORC, SNRPA, SNRPB, SNRPD1, SNRPN, SNTA1, SOCS3, SON, SORBS1, SORCS2, SOSTDC1, SOX6, SP100, SP110, SPAG1, SPAG5, SPC24, SPC25, SPIN4, SPOCK1, SPOCK2, SPP1, SPRR1A, SPRR1B, SPRR2D, SPRYD4, SPSB1, SPTAN1, SPTBN1, SQSTM1, SRPRA, SRPRB, SRSF4, SSPN, ST3GAL1, STAC3, STAMBPL1, STAT1, STAT6, STIM1, STK10, STK17B, STK32A, STK38, STMN1, STMN3, STOML2, STPG1, STRA6, STRIP2, STRN4, STS, SULT2B1, SULT4A1, SUMF1, SUPT6H, SUSD1, SUV39H1, SV2A, SVEP1, SYN3, SYNE2, SYNE3, SYNPO, SYNPO2, SYS1, SYT1, SYT12, SYT8, SYTL2, TACC1, TACC2, TACC3, TAF13, TAF7, TAGLN, TAOK2, TBC1D9, TBCD, TBX1, TCAF2, TCF19, TCHP, TCN1, TCOF1, TDRD6, TEAD4, TEDC2, TENT5B, TES, TEX2, TFAP4, TFRC, TGFB2, TGFBI, TGFBR2, TGM2, THAP11, THBS1, THEM6, THRA, THYN1, TIMELESS, TIMP2, TINAGL1, TIPE1, TK1, TKFC, TLDC2, TLN1, TLN2, TLR4, TMCC1, TMEM106C, TMEM141, TMEM184B, TMEM200A, TMEM217, TMEM255B, TMEM258, TMEM38A, TMEM40, TMEM45A, TMEM45B, TMEM52, TMEM92, TMEM97, TMPRSS11E, TMPRSS3, TMTC2, TMTC4, TNC, TNFAIP8, TNFSF12, TNFSF14, TNIK, TNNI1, TNNI2, TNRC6C, TNS3, TONSL, TOP2A, TOR1AIP2, TPM1, TPM2, TPRA1, TPRG1L, TPRN, TPX2, TRAIP, TRAM1, TRAPPC3L, TRAPPC4, TREM2, TRERF1, TREX2, TRIB3, TRIM2, TRIM21, TRIM62, TRIM8, TRIO, TRMT2A, TRMU, TRPM2, TSC22D2, TSC22D3, TSEN54, TSHZ1, TSHZ2, TSPAN17, TSPAN18, TSPYL5, TTC32, TTK, TTLL12, TTLL7, TUB, TUBA1A, TUBB2A, TUBB2B, TUBB3, TUBGCP3, TUBGCP4, TUFT1, TWIST2, TXLNG, UBA2, UBE2C, UBE2H, UBE2T, UBL4A, UCHL1, UCK2, UGP2, ULK1, UNC45A, UNC80, USH1G, USP1, USP39, UTP18, UTP23, UXS1, VAPA, VAT1, VCAN, VCL, VIM, VMA12, VPS13A, VPS18, VPS53, VTCN1, WDHD1, WDR47, WDR62, WDR76, WDR83, WEE1, WFDC2, WFDC3, WFDC5, WNK2, WNT10A, WNT5B, WNT7B, WNT9A, WRAP73, XAF1, XPO7, XPOT, XRCC1, XRCC2, YARS1, YEATS4, YIPF5, YKT6, YME1L1, YPEL5, ZACN, ZBTB20, ZCCHC24, ZDHHC11, ZDHHC14, ZDHHC8, ZDHHC9, ZFAND3, ZFP36, ZFYVE1, ZMAT3, ZMYND19, ZNF135, ZNF276, ZNF324, ZNF367, ZNF425, ZNF432, ZNF469, ZNF496, ZNF528, ZNF578, ZNF626, ZNF69, ZNF703, ZNF707, ZNF793, ZNF841, ZNFX1, ZWINT, ZYX
Column: 41467_2017_1078_MOESM8_ESM.xlsx-2016_10_21_all_OK_delta_GENEs-Unnamed_1
Caption: Interrogating the differential gene expression between **3**  Supplementary Data 3

Paper: PMC5684409
